Source: Rummagene, which extracts columns of genes from supplementary tables. Genes are given as human symbols even where the study used another organism, and not in the table's order.

Genes (5): LRP5 BMP4 BMP7 BMP2 DKK4
Column: CRE2-12-e70301.nxml-Table_3-Target

Genes (9): BMP7 SHH EDA LRP5 BMP2 LRP6 FOXI1 SOSTDC1 BMP4
Column: CRE2-12-e70301-s002.xlsx-Sheet1-node1

Genes (9): SOSTDC1 LRP6 SHH BMP7 FOXI1 WNT6 LRP5 BMP4 EDA
Column: CRE2-12-e70301-s002.xlsx-Sheet1-node2

Paper: PMC12867463
